Paper: PMC13691341
Gene lists read by software from the paper's tables and supplementary files (Rummagene). Names were converted to human gene symbols, whatever the organism studied; row order is not kept.

Column: Datasheet1.csv--Primary_cluster_ID; Datasheet2.csv--Primary_cluster; Table1.docx-4-Cluster; Table2.xlsx-CandidateLinks-Primary_cluster
Genes (8): C12orf57, C2, C3, C4A, C5, C6, C7, C9
